Source: Rummagene, which extracts columns of genes from supplementary tables. Genes are given as human symbols even where the study used another organism, and not in the table's order.

Genes (14): MT-ND6, PPIA, MT-ATP8, MT-ND2, MT-CO2, MT-ND5, G6PC1, MT-CO1, MT-CO3, MT-CYB, MT-ATP6, MT-ND4L, MT-ND3, PPP1CB
Column: pone.0063855.pdf-5-Unnamed_0

Paper: PMC3653849
